Paper: PMC11947670
Source: Rummagene, which extracts columns of genes from supplementary tables. Genes are given as human symbols even where the study used another organism, and not in the table's order.

Column: JCMM-29-e70485-s005.docx-0-Primary_antibodies
Genes (8): GAPDH, AKT1, CDK2, CDK6, PIK3CA, TP53, CCND1, GABRD

Column: JCMM-29-e70485-s008.docx-0-Gene
Genes (29): ANXA5, MAP4K4, EGFR, VIM, GNB4, PRKAB1, HLTF, GAPDH, NFKB1, MT1B, GABRD, NFKBIA, FAS, HSP90AA1, EIF4A1, PRKD1, BNIP3, RHOG, PTGS2, ATG7, RAB13, PAK2, RRAS2, CCNA2, EIF4G1, ABL1, CCND1, GNAI2, RAC2
